Paper: PMC11082299
Source: Rummagene, which extracts columns of genes from supplementary tables. Genes are given as human symbols even where the study used another organism, and not in the table's order.

Column: fimmu-15-1360700.nxml-Table_1-Unnamed_0
Genes (10): BRAF, GOLT1B, GPR108, HIF1AN, IRAK1, MCU, MPO, NFKBIB, NKAP, PPM1A

Column: fimmu-15-1360700.nxml-Table_1-Function
Genes (6): CEBPD, MAP2K3, MAP3K2, MIEN1, TNIP1, TRAF7
